Gene lists read by software from the paper's tables and supplementary files (Rummagene). Names were converted to human gene symbols, whatever the organism studied; row order is not kept.

Genes (214): PTPN21, SAMD9, ZNF793, FUT9, PLAAT5, FAM135B, WDR47, BANF2, PCNT, EIF5B, CNTNAP5, PTPRO, SLC29A3, MEGF8, OR2F2, CFAP263, SLC26A11, HCN4, PUS10, PCLO, SV2B, INPP4B, BHLHE41, SUB1, CAPN5, NYNRIN, NCOA2, RNASEH2C, ASH1L, DCST1, EGFR, POU5F1B, TRIM72, THEMIS, H3C2, SLC38A1, PCTP, ATP6V0A2, PPP3CA, GPHN, NES, KRTAP6-1, BRCA2, KRT80, ANKLE2, ZDBF2, MCAT, RNF220, VWF, SLC27A4, ASCC3, PHYHIP, DOCK4, EDA, RPLP1, SLC38A4, ATP7B, ADGRD1, PTPN14, POLRMT, VPS13C, PKP1, FAM186A, GPR139, SCN11A, HSPG2, FER, DNAJC22, SLC12A9, LARP1B, CMKLR2, SLC25A47, GSTA5, FMNL1, OR4A16, CSMD2, APOO, IMPG2, HOOK3, P3H2, GREB1, MED8, DNAAF2, NR2F1, PTPRK, BMP8A, NOTCH3, OR2V2, ELOVL7, SUV39H1, AIPL1, HNRNPR, SH3BP2, PTPRT, METTL16, SPRED2, NPY1R, GAREM1, PLXNC1, ATP5MJ, ATG2B, MEFV, PNKP, HR, TEX11, CFB, PKD1L1, SLAMF8, ADAMTS5, SYT7, ZNF831, UTS2B, LRP1B, TSC22D2, PRR14L, MYH1, MYEF2, GFI1B, NPHP3, LILRA6, PIM1, NTRK3, MESD, GRIN2B, BNC2, ABCA13, ZDHHC22, LMX1A, IL20RA, ITSN1, MRPS18A, HDAC4, TMEM156, PHC2, DNAJC18, HSD11B1L, UGT2A3, SIDT2, RREB1, VILL, PBRM1, SLC34A2, ANKRD27, ATF5, TPP2, CGNL1, PSG8, UBB, USH2A, CACNA1D, KLHL38, DCX, PKHD1, CD209, ZSWIM4, GABRE, UBAC2, PDE2A, LRFN2, DMBT1, SLC10A7, ACE, NIBAN3, HS3ST4, TMEM33, TRIM9, H3C6, CYP20A1, COL10A1, XG, RAD23B, STING1, ACP2, NF2, NOTCH2, PHKA1, BCL6, ANKRD26, MROH1, HIVEP1, SLC19A3, ZBTB2, SYT4, LRRC73, TMIE, KIRREL3, SCAF4, DMXL1, MYH3, FBN3, LAMC2, ZNF879, COG6, CD2, PRAF2, TRAK2, RFC3, SDF2, EHHADH, ILDR2, FOXP3, SCTR, PCYT1B, KLHL6, ZNF281, WNT6, GUCY1A2, BTN3A3, RIPK4, FBF1, WIZ, TACC2, IGFL2, FCMR
Column: 41467_2021_24781_MOESM6_ESM.xlsx-SNVs-Supplementary_Data_3_Single_nucleotide_variants_identified_from_whole_genome_sequence_analysis_of_iPSC_clones_and_patient_germline
Caption: were verified by Sanger sequencing for most lines, and fluorescent in situ hybridization for SJRB-iPSC-1**3**  Supplemental Data 3

Genes (42): LUC7L, TCOF1, ATOSB, LRTM3, RB1CC1, PIGO, GALR3, IPCEF1, TCHH, CCDC66, HHIPL2, TEX15, CHST10, SPATA31G1, MUC12, SPINK8, RB1, PRICKLE2, SYS1, NOTCH1, ATP10B, VEGFA, GAK, HOXA13, CEACAM21, ZNF814, RDH13, RILP, FAM135B, POU3F4, AKR1C4, GOLGA6D, RBMX, S1PR3, SLC16A8, DDX3X, ROBO2, VSIR, GK, MAGIX, PRB2, FLG
Column: 41467_2021_24781_MOESM7_ESM.xlsx-WGS_organoid_tumors-Supplementary_Data_4_Somatic_mutations_in_organoid_derived_retinoblastomas
Caption: treatment. We were able to produce O-PDXs from two of those tumors (SJRB-158 and SJRB-12**4**)  Supplemental Data 4

Genes (463): ADAMTS7, EPM2A, KLRG2, ATP2B3, DYSF, TRPV3, ABHD5, CAVIN3, NXPH2, BOC, HSPA4, LIPE, ZFHX4, IHO1, NEXN, FOXM1, KATNAL2, KLHDC7B, SVIL, ANGEL2, CUL7, DNAJC10, EMC8, BABAM2, SNX5, TSPY2, DNM1L, PSTPIP2, ALMS1, IRGC, CYFIP1, PRDM8, MYSM1, LRRK1, ZNF485, MICAL3, RNF213, NR2F1, NOTCH3, ASPA, ZNF233, GPAM, BHLHE23, OR51B6, TAS2R1, NWD2, CDC42BPG, BEST2, TTN, ANTXR2, PML, HYCC1, PIEZO2, USF3, DNAH12, SORCS3, RASAL2, CLMN, PTPRD, RUNX3, UTP3, BCOR, FAM13C, VPS36, POM121L2, OSR2, ITGA1, ARHGAP5, OR8K3, NLGN2, DUSP9, CBS, NLRP8, OR1N2, VMAC, STK32C, MYBPC2, S1PR4, UROC1, CHRNA2, GTF3C3, HIVEP1, TMEM260, STAR, ZNF335, MYH2, ZNF343, ZNF267, TANC2, ADGRD2, ADIPOQ, ERCC3, ARX, SULT4A1, ALAS1, AEBP1, MFAP5, PKHD1L1, PHKA1, AGTPBP1, KIF21A, DCDC1, PIP5K1B, SFTPB, CAMSAP1, TMPRSS15, KCNK16, MMEL1, IGF2R, ACCSL, CRYBG2, UBE2O, RIPOR2, SNX25, EHBP1, ZNF431, COL4A2, SPTBN1, KIDINS220, NRP2, MUC5B, ARID1A, NUP153, PTX3, IGSF22, DOCK6, BACH2, CNNM1, MAPKAPK2, SACS, YIPF2, TUBA3C, RB1, SBNO2, ATP2B4, ADCY2, SNAP91, PHIP, CNTN5, KLHL13, CSMD2, TRPC6, CEP350, FANCA, ZNFX1, OR10G4, SLC36A2, HAUS7, TRAK2, TECTA, CDHR3, PRR18, BRWD1, PHGR1, ZBED6, BSN, ENTPD5, HKDC1, CLEC18B, COL5A1, ENAH, PCDHAC2, MEGF8, BAZ1A, PCM1, TNXB, CCDC180, ZNF12, MDC1, RENBP, IL4R, SERPINB3, DNAH6, CEBPG, PTPRH, RCN3, OR2C1, PRUNE2, LRP5, NINL, ZZEF1, SCAF11, WNK4, ARID1B, ADAR, RPS19, MXRA5, NLGN3, MYOZ3, NECTIN3, HIP1, MAP3K10, ZNF492, DLC1, PCDHB7, EBF3, GSDMB, LAMA5, PSD3, FLRT1, GPR83, WNK2, RIMBP2, TXNDC2, CLEC16A, ITPRIPL2, AHCTF1, AZGP1, OR8K1, FLT4, UACA, GCN1, FOXF2, SLC7A10, SIL1, ANKRD31, DUS3L, PTCHD3, EDEM1, MSLN, HOOK2, FRY, ZNF732, MYO9A, TRIM28, LRP1B, MTA1, PIWIL2, KLHL29, NR4A3, MMP28, TRPC5, PRDM6, LRBA, FOXQ1, TCF19, RAB3GAP2, OR2AE1, IFIT2, SNTG1, ZXDB, HSDL2, KIAA1671, SMCP, SLC8B1, BNIP5, LRRC8A, GABRA1, STAM2, DDX3Y, NALCN, ACSS2, ILDR1, NEK3, APC2, TTC3, THNSL2, UBR4, GRXCR1, PKD1, KCNH2, DMGDH, APPL1, ST6GALNAC1, LLGL1, RUNX1T1, KAT2B, PKD2, LAD1, MECOM, SCAF1, TACC2, ATP13A3, EFNA4, NRCAM, ESRRA, SLC25A33, MTCL3, KCTD2, WDR64, TRIM31, KASH5, COL23A1, CBX6, KIF26B, TSPOAP1, TOPBP1, TTC39C, GRINA, TRPM7, ADAM21, FAM186A, CXCR3, MPL, CTDP1, ETV1, PTCH1, KIF2B, UBXN7, HSPA9, OR11G2, COL20A1, BCL11B, PKP2, CELF3, RTL9, ALK, LILRB5, GGT6, CHMP1B, ZNF716, HK1, NPAP1, RNF186, NF1, TRIM15, OBP2A, TMPRSS6, KDM6B, DNAH17, ZFHX2, BEX1, SH2B2, CIZ1, CYP2D6, ZFPM1, ADAMTS9, CFAP44, SDE2, SHD, RTL3, VMP1, KIF19, SLAMF1, ISM2, AEBP2, PLCD3, PKHD1, ESPL1, APOB, ZBTB4, ACAN, KLHDC3, RPS6KC1, AFF3, ABCA1, ACO1, VAV3, RDH13, PCDHA9, ZDHHC15, KCNG2, HSD3B1, TCHH, NCAPD2, FAM111A, TMPRSS5, NUCB2, KALRN, COQ2, ZER1, HAUS8, PASD1, DDX20, SPATA31H1, NRXN2, SYNE1, ANKLE2, KCNK13, KDM2A, KLHL14, DHRS7C, GCSH, DAAM2, ZSWIM8, FXYD1, PIK3C3, CRACR2A, STX1A, TMEM266, KCNQ5, TXNRD3, IQCB1, CPXCR1, ARL6IP1, CRISPLD2, PCDHGC3, SUCLG1, ABHD13, CCNB3, SDK2, GNA12, VWA8, DSCAM, MTMR1, TMEM278, ASB10, NLN, ANKS6, DNAH10, FLG2, UNC13B, ASB3, CCDC97, CSF3R, RYR1, ZNF512B, STIP1, CCDC112, ITPR2, VGLL4, SEC11A, HYDIN, GARIN4, HPSE, RSPO2, KIF25, CEBPA, MUC16, GSPT1, H2BC15, PNPT1, MAS1, SHANK1, PEAK3, VPS39, CHD3, INTU, CYP1A1, PLCB3, CEP192, POLRMT, TRIM47, SEC24A, KMT2A, CACNG8, NCOA7, NACAD, A2M, OR9A2, ZFTA, RBM27, MAP3K15, SEMA3A, TEX19, OR5AN1, TAS2R60, HYAL4, POTEE, BDP1, LTBP3, IFNLR1, SYT10, KDM7A, ATXN10, CD22, NUFIP2, URB2, LCE2D, APOM, PURA, DMTN, HRNR
Column: 41467_2021_24781_MOESM7_ESM.xlsx-WGS_retinoblastoma-Supplementary_Data_4_Somatic_mutations_in_reference_retinoblastomas
Caption: treatment. We were able to produce O-PDXs from two of those tumors (SJRB-158 and SJRB-12**4**)  Supplemental Data 4

Genes (10): SYK, POU5F1, KLF4, RAX, SIX6, MYC, PDE6H, RD3, GAPDH, BMP2
Column: 41467_2021_24781_MOESM7_ESM.xlsx-QRT-PCR-Supplementary_Data_4_QRT-PCR_of_tumors_derived_from_3D_retinal_organoids
Caption: treatment. We were able to produce O-PDXs from two of those tumors (SJRB-158 and SJRB-12**4**)  Supplemental Data 4

Genes (1017): ADAM12, CHST12, WDR47, CCNP, LRIT1, BARHL2, IGFBP5, DCDC2C, SLC1A6, LRRTM2, ARHGAP8, TRAPPC6B, CHL1, ZFAT, TSPAN4, NADSYN1, SELENOM, LY6H, WDR89, DCPS, AGA, SYNGR2, HSPB3, PWWP2B, AFF3, PRR36, ALKAL2, WBP1L, KIF13A, MRPL55, FHIP1B, THSD7B, RFC1, SLC35D4, CEP44, MRPS18B, CTBS, MMP7, RTBDN, SARM1, C1QB, FBRS, TMEM263, HES3, TRAF3, CDH18, C1orf56, CACNA2D4, TMEM238L, AXIN1, ACTA1, NOCT, SIGIRR, SUPV3L1, DLG2, ARNT, RBMS1, TIMM13, GRK1, RBL1, FLYWCH2, NCOR2, MREG, KBTBD4, WHR1, ANP32B, PPP1R10, SDK2, AMPD3, HMGCL, FAM20B, SCRT1, SCTR, TLK1, ELF2, GSG1L, SIAH3, SUMF1, NRN1, KCTD2, DCK, PIAS2, ATP6V0D1, PTP4A3, PHYHD1, ZNF292, NAPEPLD, NCOR1, HNRNPUL1, GPR137, FAIM, SOX15, APBB1, NTNG1, P3H1, RER1, FGFR2, TTC17, LRTM2, PDE1C, PRTG, GON4L, CUEDC1, RAB1B, NXN, TBX4, MCIDAS, GPATCH11, ERMAP, MRPL48, MIDEAS, MCC, ABLIM1, STMN1, PDE6C, RPS3, TBX15, RHOD, MLXIPL, TSN, PRNP, ABCA5, PPP1R9A, SOX8, POLL, CFAP410, ABCA4, CHURC1, TEX14, NEIL2, GADD45GIP1, CPNE5, DTL, MTCL1, ABR, MRPL1, ARL4D, RPA1, DXO, MCM3AP, POU3F2, RASSF1, ARHGDIA, CNPY3, POU4F1, PACRG, PRR16, NCKIPSD, HOXC4, GSE1, CDH1, KIAA0513, OXA1L, DHX16, SMAP2, FOXL1, DAB2IP, MED11, TMEM151B, EIF2AK2, TMEM235, BCDIN3D, CORO1B, PODXL2, LIN28A, PCDHB11, DOK7, USP1, SCHIP1, PRKAG1, KCNH2, EIF4E, SLC35A3, SLC35H1, TAF1B, NR4A2, TMEM244, RAB34, PXDN, GOT2, HOXC5, MAFA, SOCS5, SMIM13, TBC1D16, ZFYVE19, REXO1, TUBGCP3, PARVB, MCF2L, ERICH1, STRADA, ARK2C, GUK1, CCDC163, POLR2D, B3GALT4, DIPK1A, ZNF428, OR51Q1, SOD3, KIF1B, LIMK2, MBP, GSG1, SPATS2L, PROSER3, SAP18, TP73, DDHD2, PLEKHB1, AQP11, RNF14, HCN2, RGSL1, HRH2, CACNA2D1, SPRED2, SKIC2, JMJD6, BAG6, CPNE4, FBRSL1, CCDC47, SPINT1, WRAP73, C2, C2CD4D, B3GALNT1, ZBTB11, TRH, MTFR1L, TUBA1B, IRS2, CDC5L, THOC5, CHMP1B, TBXT, ARL6IP6, SHBG, PRICKLE2, ELMO1, C10orf95, KDM5A, RIN2, MCM3, COQ3, NME2, ZNF25, EML1, AIPL1, TMEM127, PNLIPRP1, RAX2, KCNIP1, FZD7, LSM5, TMEM106A, SLC16A5, AMPD2, GDF9, ZC3H18, LYPD5, RIPOR1, ACTRT2, CD40, EPHA10, GNA12, ADAM19, BRD4, ZNF766, XRCC3, PURB, TMEM169, MALSU1, IRAG1, BLOC1S2, ARHGEF11, RGR, SERPINB1, SRSF3, PLCL2, MTG2, ZNF239, EIF4EBP2, CABP2, C16orf95, KLHL14, FBXO10, GET3, ZNF511, BTBD6, SRSF7, SIX3, MPP4, GCM2, GRK7, ATP6V0E2, DNAJC28, TNRC6C, HELQ, IL6R, PEG3, APBB3, LNX1, ISCA1, SFI1, WDR24, PPP2R2C, GANAB, TRAPPC12, TAL1, GRB7, SOX7, RTP5, HTR1D, TBCA, TMEM128, SNU13, CREBZF, GATA3, BNC1, KLHDC2, RPN1, KANK2, CEP19, CEP63, KLHL8, RPL19, FEV, DNTTIP1, DBNL, PLCH2, TLX2, LRRC4C, BSX, SLC12A6, PRR3, WFDC10B, GATB, RPS6KL1, ECI2, GGH, ZBTB9, EIPR1, PARP6, CELF2, CUX1, ZNF177, LFNG, YPEL3, CPD, TRIM62, PCBP4, SCG3, NDUFB2, TIMP3, FAXDC2, TENM3, CBX7, BACC1, AGRN, PTPRF, HARBI1, PIAS1, ZNF311, BLVRB, SENP8, LRRCC1, CAVIN1, SNX14, MBNL2, NDUFAF8, NHLRC3, SALL3, KLHDC4, AANAT, ZMYM1, VPS53, KCTD20, ELFN1, DEGS1, REX1BD, HLA-E, SELENOV, GSTCD, FRMD8, HNRNPH1, HOXB2, PKNOX1, ANKRD40, NPFF, SARDH, DLX4, ATIC, ATRIP, CHGA, NUBP1, DDR1, C19orf81, CNGA3, ACBD4, KIF21B, TBC1D32, VAX2, EVA1A, KRTCAP3, CYGB, BMP3, PRPF18, ANKLE1, BRD2, TBX2, HBQ1, AASDH, HEATR6, ABHD14B, ZDHHC14, KIF26A, PLOD2, PHOX2B, EMC4, CBLN1, NR2F2, HROB, BLOC1S4, IRAK2, AVIL, SDCCAG8, BLZF1, PCMT1, FAM81B, FLOT1, ACAP2, CLDN7, ESPNL, DNAJC2, PTH2, HECA, FEZF2, C6orf136, AAR2, OTUB1, ITGB6, HMGB1, CLN6, MAL2, GPANK1, MITD1, ZNF492, HIF3A, TFB1M, SPN, ATG4C, SH3D19, TRIM26, MIB2, GUCA1B, DMBX1, ANKRD39, TAF12, SERINC4, SSPN, GNB3, PDIA6, NEU1, NCAPD2, ZNF662, CCNL1, CCDC60, ARHGEF12, SULT4A1, C20orf141, SPG7, LENG8, AXDND1, FAM124B, IFI35, GTF2I, SEZ6, PTAFR, ZNF266, CHRM5, FAM20C, LCORL, SNX29, EIF2AK1, ZNF212, TMEM168, PRELID2, PBK, SAFB, ACAP3, CLP1, LRCH1, GORASP2, CXCR6, TBCD, TULP3, ERMN, DNAH6, NDUFA5, TTC32, COL1A2, ENTREP2, CAMTA1, APLP2, MS4A18, DDX56, EVC2, TUBB, CADM3, CABP1, GALNT9, FBLN7, RBP3, PDHB, SPAG6, TAPBP, CS, TMEM201, ENO2, ZNF219, EFR3A, TLR5, REPIN1, MTRR, DHFR, LEKR1, UMOD, ATP2A2, LUZP1, DUSP14, HERC6, YLPM1, LMNTD1, BARX1, CPLANE2, MBTPS1, NAGLU, MRPS28, TMEM272, CACNA1H, CDK5R1, TTC33, MAP1LC3B, CTBP2, SNAI2, IFT46, KLHDC3, ADAR, RRP12, LRRK1, DAD1, FBLL1, ARPP21, PARP3, ZBTB8B, BAIAP2, ALG14, HS3ST3B1, PPP1R18, MUS81, QTMAN, TFB2M, AKAP8L, ABCF1, TNXB, ARB2A, PVALEF, SYT7, APBB2, NEIL3, GPD2, MSH5, EDEM3, EHMT2, MLXIP, TMEM179B, TULP4, PALMD, PDAP1, ZBTB49, ERBB2, CXXC5, SIRT6, SRSF1, CNTN2, C6orf89, C1QL2, SPRING1, LIN28B, BMP4, CTNNA2, PRRC1, TBP, CACYBP, PITPNM2, RING1, HIC1, KPNA6, CRCP, SMIM24, EIF3B, GNAT2, RCVRN, WASF2, GATA5, ZNF589, SEMA4F, FBXO21, SLC24A1, CCT5, MAP1S, DLGAP2, PTK2B, TSPYL1, ZNF681, INO80C, ACSF3, LMTK1, C1QTNF12, UNCX, JTB, IER3, MT1G, SLC60A1, HHEX, FASTK, NHP2, RUNDC3A, DNAI3, RD3, GTF2IRD1, SLC46A1, PDCD1, MYT1, PRKAR1B, ADI1, CNTN1, MRC2, JPH3, ESRRB, OGFRL1, LHX5, RASA3, NUDT17, DRG1, DLG4, EEF1G, HLA-DPA1, RGL2, KCNV2, UQCC3, TM7SF2, PHOX2A, FKBP10, OTP, RSL1D1, FAABTP, B4GALNT4, MCL1, DDX17, POLR2G, TRIM40, RFXAP, SEC61B, PMEPA1, ACSL6, CBX8, KPNA4, BCL2L1, KLF16, ZNF583, ZNF598, ACOT7, PNP, PRCD, DENND2D, ZIC2, HNF1B, TNFRSF10D, LEMD2, ARL5C, FAAP100, PLEC, NDRG3, RAD51AP2, TAFA2, SALL1, NTM, DHX29, SNRPE, N4BP3, GRM4, PLPPR4, ZFAND2B, PCCB, EMC6, COLEC11, SAMM50, SCAP, ARTN, ZNF688, CPPED1, ARL6IP5, MRNIP, FYRD1, GNG13, NIPAL3, FOXK1, SLA, BRF1, PSD, PITX3, TRIP6, MAD1L1, NXNL1, HYPK, SPON2, SRP9, WDFY1, MYOM3, FOXI1, TBC1D10B, MAEA, MOB4, CTNND1, GPHA2, UQCC4, MRPL4, PIK3R1, IRF2BP1, SIM2, HSF4, ATAT1, C6orf47, CDCA7, SMAD2, UBE2N, PHC3, TMEM237, FGFRL1, DNMT3A, ACY3, F2RL1, ARSI, MORN4, VWC2L, MSLN, MFSD6L, ZNF738, PER3, C1orf53, UHRF1, PAQR3, BCCIP, RNF39, KATNB1, SLC12A5, MZF1, CLEC19A, ZBTB45, HAUS4, USP2, PLAGL1, PDE6B, CRADD, NODAL, FKBP11, TMEM177, C1orf122, SPTBN4, ZSCAN5B, SLC17A7, ZIM2, MEF2A, SLC38A2, NCKAP1, HSPB1, MED8, UNC45A, KLLN, RGS20, EPB41, ME3, FBXO31, FOXO6, SMIM12, YWHAZ, CSNK1G1, TIMM50, LGI2, ATP5MC2, RAD51C, GTF2A2, CASC3, WHAMM, MMACHC, SKAP1, APOLD1, COQ6, SCGB1A1, PPP1R3C, GLOD4, PGD, TTC34, FKBPL, SPRN, PCK1, SCARB2, INPP5A, FGF23, ACADVL, GRID1, BCL7B, BHMT, KCNG4, SDK1, SLC44A4, COG7, RGMA, KRAS, SNTG2, ST3GAL5, MAT2A, MCM7, SNX3, LHX4, MNX1, SLC22A23, PDE10A, DIO3, ADGRG1, SLC25A22, KLHL42, ABHD14A, TRAPPC9, HLCS, HEXD, ZBTB18, TWF2, FAM193B, MRPS23, TULP1, DAXX, VGLL4, ATP11A, HOXA5, INF2, ULK3, PSMG4, KRT8, ADAM32, LASP1, TECPR1, INSIG2, CRY2, ZNRF2, AHNAK, URI1, ABHD16A, NR2E1, ACTN3, TSHZ3, VARS2, ZNF354C, FSD1L, BDNF, LONP2, DDX39B, ADCY3, ARAP1, CLUH, TREX1, KDM4B, ROBO4, TMEM243, TMEM121, SAP30, ZBTB7A, GGACT, TAP2, SAMD13, ATP6V1C1, MAPK10, COL5A2, RIPK3, SMDT1, ANKRD2, LAPTM5, RIOX2, NR1D1, SMPD2, LSP1, PPIL1, MINPP1, MYBPHL, TMUB1, HPS3, TMEM179, DCAKD, SKI, SAG, RPF1, DTX1, TNFRSF1A, SHISAL2A, CLSTN1, ZCCHC14, GPSM3, SLC25A17, TMEM216, SORBS2, ZSCAN20, KIFC3, INPP5E, PITPNM1, TSC2, SLC19A1, KIF26B, MDM4, CSGALNACT2, PPP1R27, PIWIL2, PAFAH2, CLDN6, SRP68, SSTR5, WFIKKN2, ARSK, GPATCH2, KCNE4, ZIC4, ZNF628, CHTF18, RNF207, TOM1, BTBD3, PACSIN2, P3H2, ASRGL1, PHF19, RPP14, CEP85L, TMEM72, SCRN1, S100A13, ELK4, CHRNA9, TEKTL1, TSSC4, GANC, NAGS, PKHD1, RPP21, SLC14A1, PGAP3, TBR1, TAFA5, YEATS4, ASB18, TNRC18, TSPAN9, NDUFS4, GNAS, RBM42, ATP6V1G2, ESD, ATF6B, TPO, MICAL3, ZNF397, TCOF1, C12orf71, GATM, POU3F1, DAGLB, BARX2, ABHD14A-ACY1, UBLCP1, PRRT1, SLC25A10, GRIP1, HPS4, GABRR2, TEF, PACS2, HARS2, HVCN1, EZH1, THAP11, GAS2, DNASE2, NET1, TMEM254, ZBTB38, LGALS3BP, MAZ, CD302, TMEM204, STXBP2, FOXL2NB, HSF2BP, FBLN2, CDK1, ARSB, PRDX1, ZIC1, PLD6, SERPINB13, HTR2A, RTN2, TIAL1, TRIM65, C14orf93, CREB5
Column: 41467_2021_24781_MOESM8_ESM.xlsx-Item_2-Supplementary_Data_5_Differential_DNA_methylation_between_retinal_organoids_and_retinoblastoma
Caption: the normal retinal organoids and iPSCs in tSNE plots (Fig. 4H–K and Supplementary Data **5**)  Supplemental Data 5

Genes (20): SOX17, EMX2, ATOH1, GBX2, FOXG1, MESP1, ETV2, FOXA2, OTX2, PAX6, DMBX1, GATA4, NEUROG1, ZIC1, GAPDH, NEUROG2, CD34, ASCL1, SOX10, NANOG
Column: 41467_2021_24781_MOESM5_ESM.xlsx-QRT-PCR_Neural_Differentiation-Supplementary_Data_2_QRT-PCR_of_neural_differentiation_cultures_for_each_iPSC_line
Caption: clones to form neurons, we produced embryoid bodies (EBs) in neural induction medium for **2**  Supplemental Data 2

Paper: PMC8316454
